Paper: PMC11246858
Gene lists read by software from the paper's tables and supplementary files (Rummagene). Names were converted to human gene symbols, whatever the organism studied; row order is not kept.

Column: Table_3.xlsx-PCR-B1; Table_4.XLSX-PCR-B1
Genes (37): ACKR2, ARHGEF15, ATP5PF, BAG6, C12orf57, C2, C3, C4A, C5, C6, C6orf47, C7, C9, CD80, CENPX, CLIC1, DIO2, ELSPBP1, ENPP3, F10, F11, F12, F2, F3, F5, F7, F8, F9, GPANK1, MAB21L3, MSH5, NDUFA2, PLEKHM1, PRB3, UBA7, USE1, WHR1
